Paper: PMC6529471
Source: Rummagene, which extracts columns of genes from supplementary tables. Genes are given as human symbols even where the study used another organism, and not in the table's order.

Column: 41598_2019_Article_44007.nxml--Gene; 41598_2019_44007_MOESM2_ESM.xlsx-SNP_GVP_Candidates-Gene
Caption: highest chance of being detected. After accounting for overlap between major and minor GVPs, **1**  SNP and GVP candidates for GVP panelFAM83HKRT32KRT33AKRT33BKRT81KRT83KRTAP10-3KRTAP10-9KRTAP4-11VSIG8
Genes (10): KRT32 KRT33A KRT33B KRT81 KRT83 KRTAP10-3 KRTAP10-9 KRTAP4-11 SACK1H VSIG8
